Paper: PMC9977760
Gene lists read by software from the paper's tables and supplementary files (Rummagene). Names were converted to human gene symbols, whatever the organism studied; row order is not kept.

Column: 41598_2023_Article_30578.nxml--Subject_number
Caption: The diagnosis was ascertained via DNA analysis of the SLC**2**  Characteristics of group C individuals studied for ketonemiaC1C2C3C4C5C6C7
Genes (6): C2, C3, C4A, C5, C6, C7
